Paper: PMC4019582
Source: Rummagene, which extracts columns of genes from supplementary tables. Genes are given as human symbols even where the study used another organism, and not in the table's order.

Column: pone.0097402.s002.doc-0-GeneSymbol
Caption: **Table S1**  Dysregulated gene identified by microarray.(DOC)  Click here for additional data file
Genes (8): ANXA2 BGN CMA1 CXCL1 GSN RAB10 SERPINA1 TMSB4X

Column: pone.0097402.s005.doc-0-Gene_Symbol
Caption: **Table S4**  Dysregulated proteins identified by iTRAQ-LC MS/MS.(DOC)  Click here for additional data file
Genes (10): ALDH3A1 APOA1 HBA1 HBB HP S100A8 S100A9 SERPINA1 TF VIM
